Paper: PMC5465041
Gene lists read by software from the paper's tables and supplementary files (Rummagene). Names were converted to human gene symbols, whatever the organism studied; row order is not kept.

Column: 12192_2017_Article_799.nxml--Gene_name
Caption: So far, various HSPB members are found to be protective against AF (Table **3**)  Summary of roles of several HSPBs in atrial fibrillationHSPB1DrosophilaHSPB6HSPB7HSPB8
Genes (10): CRYAA, CRYAB, HSPB1, HSPB2, HSPB3, HSPB6, HSPB7, HSPB8, HSPB9, ODF1

Column: 12192_2017_Article_799.nxml--Protein_name
Caption: So far, various HSPB members are found to be protective against AF (Table **3**)  Summary of roles of several HSPBs in atrial fibrillationHSPB1DrosophilaHSPB6HSPB7HSPB8
Genes (6): CRYAB, HSPB1, HSPB2, HSPB6, HSPB7, HSPB8
